Paper: PMC4020199
Gene lists read by software from the paper's tables and supplementary files (Rummagene). Names were converted to human gene symbols, whatever the organism studied; row order is not kept.

Column: NRI2014-671781.nxml--Inflammatory_marker_or_cytokines_peripheral
Caption: and symptoms of acute and chronic inflammation after soft tissue injury [93, 101]; see **Table 2**  The overview of common but important inflammatory markers involved in systemic inflammatory response and neurocognitive compromiseIL-6TNF-αIL-1βCRPS-100 BIL-2INF
Genes (5): CBLIF, CRP, IL1B, IL2, IL6
